Paper: PMC13383575
Gene lists read by software from the paper's tables and supplementary files (Rummagene). Names were converted to human gene symbols, whatever the organism studied; row order is not kept.

Column: v1.xml-Table_1-Immunomarkers
Genes (10): ISL1 SATB2 KRT8 SOX2 CHGA SYP ENO2 NCAM1 INSM1 KRT20
